Paper: PMC5224708
Source: Rummagene, which extracts columns of genes from supplementary tables. Genes are given as human symbols even where the study used another organism, and not in the table's order.

Column: IB-008-C6IB00040A.nxml--Gene
Caption: the top 1% (84/87 genes for the in vivo/in vitro screens) for further investigation (**Table 1**)  Top 1% of depleting shRNAs in vitro and in vivo. We calculated the absolute values of fold-changes for all genes that depleted from input to end point. We mapped all genes to their human homologues for use with SAMNet. Fold-changes were calculated using DESeq2In vivoASRGL1FNDC5MRPL37ATP6V1C1DHX37NRG2ATP10BHOXD3HDHD1PCBP4DHDDSSERF1ASLC29A2STK32BPOLQGTF3C5SPC24IPO11GMPSUBE2HZNF416CASP14SCDMAPRE3PLEKHA5SMARCD1DENND1CTMEM156TMEM176ALPPR5SRP72ATP6AP2FOXO6WISP3LCE3CZBTB4RCC1FXYD6UBE2L6SNTB1TIMD4DVL1COLEC12DHRS7CCTSCCECR5IQCHMTRF1LTGS1TIGD5SPATA13CPSF6NDUFS1ARMCX6OR13C4BCMO1SF3A1DIAPH3PGLYRP2ABHD12BDRD1ODF2POGZTDRD7C9orf69ALKBH2GRHL3C17orf97SUZ12TMEM79LAG3IDH3AC4orf32PNO1FUT10VCPIP1TFDP1RPL7RNF11SLC6A2YEATS2LAP3ADAMTS18TRIM33In vitroC10orf71KCNA5TMEM165C1orf85KLF3CEBPATPSG1ZNF367GTPBP10MFSD3GLB1LDNTTMYT1ANKS6KRT77NRARPPPP3CBMAD2L1CRNKL1ACTC1AHCYL1FCRL3SURF4RCOR2FCGR3AZNF616BAG5SASS6SMYD5TRIM59ZNF347NFAT5MATR3MED8CCT2RAB33AMCPH1KCTD1POLR3GLMPZL1INTS1DNMT3AARL9DOK2SYNJ2MBTPS2C4orf17NHLRC1ATXN3MID2CHMMEIS1ZNF583LATZNF217TPRKBPOLR2BSPIRE1ENO3ZKSCAN2C1orf106REG1AZBTB24TTLL9ITGB1BP1IL5RASNTB2AKR1D1ZFYVE26MRPL13TDGF1LGALS7GCH1DSELEIF2S3S100A4MROHMGA2RASL10AGIT2PPARGSCLT1ASXL2TM7SF3NOS3BICD1NR3C1
Genes (171): ABHD12B, ACTC1, ADAMTS18, AHCYL1, AKR1D1, ALKBH2, ANKS6, ARL9, ARMCX6, ASRGL1, ASXL2, ATP10B, ATP6AP2, ATP6V1C1, ATXN3, BAG5, BCO1, BICD1, C10orf71, C4orf17, CASP14, CCN6, CCT2, CEBPA, CHM, COLEC12, CPSF6, CRIPTO, CRNKL1, CTSC, DENND1C, DHDDS, DHRS7C, DHX37, DIAPH3, DNMT3A, DNTT, DOK2, DRD1, DSEL, DVL1, EIF2S3, ENO3, FAM241A, FCGR3A, FCRL3, FNDC5, FOXO6, FXYD6, GCH1, GIT2, GLB1L, GLMP, GMPS, GRHL3, GTF3C5, GTPBP10, HDHD5, HMGA2, HOXD3, IDH3A, IL5RA, INAVA, INTS1, IPO11, IQCH, ITGB1BP1, KCNA5, KCTD1, KLF3, KRT77, LAG3, LAP3, LAT, LCE3C, LGALS7, LIAT1, MAD2L1, MAPRE3, MATR3, MBTPS2, MCPH1, MED8, MEIS1, MID2, MPZL1, MRO, MRPL13, MRPL37, MTRF1L, MYT1, NDUFS1, NFAT5, NHLRC1, NOS3, NR3C1, NRARP, NRG2, ODF2, OR13C4, PCBP4, PGLYRP2, PLEKHA5, PLPPR5, PNO1, POFUT3, POGZ, POLQ, POLR2B, POLR3GL, PPARG, PPP3CB, PUDP, RAB33A, RASL10A, RCC1, RCOR2, REG1A, RNF11, RPL7, S100A4, SASS6, SCD, SCLT1, SERF1A, SF3A1, SLC29A2, SLC33A2, SLC6A2, SMARCD1, SMYD5, SNTB1, SNTB2, SPATA13, SPC24, SPIRE1, SRP72, STK32B, SURF4, SUZ12, SYNJ2, TDRD7, TFDP1, TGS1, TIGD5, TIMD4, TM7SF3, TMEM156, TMEM165, TMEM176A, TMEM250, TMEM79, TPRKB, TPSG1, TRIM33, TRIM59, TTLL9, UBE2H, UBE2L6, VCPIP1, YEATS2, ZBTB24, ZBTB4, ZFYVE26, ZKSCAN2, ZNF217, ZNF347, ZNF367, ZNF416, ZNF583, ZNF616
